Paper: PMC5492717
Gene lists read by software from the paper's tables and supplementary files (Rummagene). Names were converted to human gene symbols, whatever the organism studied; row order is not kept.

Column: 12974_2017_Article_887.nxml--Target_gene
Caption: This procedure was performed as previously described [**1**]  Top five-ranking putative target genes for miR-181c from the TargetScan analysisRLFMLL1ACVR2BXRN1VHL
Genes (5): ACVR2B KMT2A RLF VHL XRN1
